Paper: PMC7267057
Gene lists read by software from the paper's tables and supplementary files (Rummagene). Names were converted to human gene symbols, whatever the organism studied; row order is not kept.

Column: fphys-11-00557.nxml--Associated_gene
Caption: (GWAS) can identify genetic variants associated with phenotypic traits, such as electrocardiographic (ECG) intervals (**Table 1**)  Level of functional studies for GWAS loci associated with ECG intervalsAFAGBL4AKAP6ARHGAP10ARHGAP26/NR3C1ASAH1ATXN1BEST3ClOorfllC10orf76C20orfl66C6orfl/NUDT3C9orf3CAND2CASC20/BMP2CASZ1CDK6CEP68CGA/ZNF292COG5CREB5CUL4ACYTH1DGKBDNAH10DPF3EPHA3ERBB4FBN2/SLC27A6FBRSL1FBX032GCOM1GJA5GOPCGORAB/PRRX1GTF2IGYPCHAND2HIP1RHSPG2/CELA3BIGF1RKCND3KCNJ5KCNN2KCNN3/PMVKKDM1BKIF3CKRR1/PHLDA1LHX3LINC00208/GATA4LINC00326/EYA4LINC00540/BASP1P1LINC00927/ARNT2LOC100506385LOC102467213/EFNA5LRRC74/IRF2BPLMAPTMBD5METTL11B/LINC01142MEX3CMIR30BMTSS1/LINC00964MY018BNACANEURLNUCKS1OPN1SWPAK2PITX2/C4orf32PKP2POLR2A/TNFSF12PPFIA4PPP2R3APRDM8/FGF5PSMB7PTK2RBM20REEP1/KDM3AREEP3RPS2SCMH1SIRT1SLC24A2/MLLT3SLC9B1SLIT3SMAD7SNRNP27SNX6/CFL2SORL1/MIR100HGSSPNSUN1SYNE2SYNP02LTEX41THRBTUBA8UBE4BUSP3USTWDR1WIPF1/CHRNA1WNT8A/NME5XPOlXP07XXYLT1YWHAE/CRKZFHX3ZNF462ZPBP2PRALDH18A1/SORBS1ARHGAP24CCNL1EFHA1EOMESEPS15FAT1FERMT2FGFR1FIGNID2KRTCAP2LRCH1MED13LMEIS1MKLN1MYBPHLOBSCNPAMPDZRN3SENP2SH3PXD2A/OBFC1SKISOX5TMEM182WNT11XP04ZFPM2HRACHEB3GNT7CD34CD46CHRM2CPNE8FADS1FLRT2FNDC3BRFX4SLC12A9TFPIUfSplHRVNDUFA11NEOlPPIL1RGS6QRSCRIMlDKK1HAND1/SAP30LHEATR5B/STRNIGFBP3NFIASETBP1TKT/PRKCD/CACNA1DVTI1AQTANKRD9ATP1B1ATP2A2AZIN1C30RF75c6orf204CNOT1CREBBPFEN1/FADS2GBF1GFRA3GMPRKCNE1KCNQ1LAPTM4BLIG3LITAFMKL2NCOA2NOS1APRNF207SLC4A4SLC8A1SMARCAD1SP3TCEA3USP50/TRPM7AF+PRCAMK2DFRMD4BMYOCDNAV2PHLDB2TLE3/UACAAF+HRGJAlGNB4MYH7AF+QTKCNH2KCNJ2/CASC17SPATS2LAF+QRSC1orfl85/RNF11/DKN2C/FAF1CASQ2CDKN1AGOSR2LRIG1/SLC25A26PR+QRSSNORD56B/SIPA1L1TBX20/HERPUD2HR+HRVGNG11KIAA1755SYT10QRS+QTKLF12PRKCAHR+HRV+AFHCN4HR+SSS+AFMYH6HR+AF+PRNKX2-5/BNIP1AF+PR+OTCAV1/CAV2AF+PR+QRSTBX5/TBX3PR+QRS+QT+AFSCN5A/SCN10A/EXOGHR+AF+PR+QTTTN/CCDC141HR+HRV+AF+PRLINC00477/SOX5/BCAT1HR+AF+QRS+QTC6orf204/SLC35F1/PLN/BRD7P3
Genes (159): ACHE, AGBL4, AKAP6, ANKRD9, AOPEP, ARHGAP10, ARHGAP24, ARMH3, ASAH1, ATP1B1, ATP2A2, ATXN1, AZIN1, B3GNT7, BEST3, CAMK2D, CAND2, CASQ2, CASZ1, CCNL1, CD34, CD46, CDK6, CDKN1A, CEP68, CHRM2, CNOT1, COG5, CPNE8, CREB5, CREBBP, CUL4A, CYTH1, DGKB, DKK1, DNAH10, DPF3, EOMES, EPHA3, EPS15, ERBB4, FADS1, FAT1, FBRSL1, FERMT2, FGFR1, FIGN, FLRT2, FNDC3B, FRMD4B, GBF1, GCOM1, GFRA3, GJA5, GMPR, GNB4, GNG11, GOPC, GOSR2, GTF2I, GYPC, HAND2, HCN4, HIP1R, HR, ID2, IGF1R, IGFBP3, KCND3, KCNE1, KCNH2, KCNJ5, KCNN2, KCNQ1, KDM1B, KIAA1755, KIF3C, KLF12, KRTCAP2, LAPTM4B, LHX3, LIG3, LITAF, LRCH1, MAPT, MBD5, MED13L, MEIS1, MEX3C, MICU2, MKLN1, MRTFB, MYBPHL, MYH6, MYH7, MYOCD, NACA, NAV2, NCOA2, NDUFA11, NEURL1, NFIA, NOS1AP, NUCKS1, OBSCN, OPN1SW, PAK2, PAM, PDZRN3, PHLDB2, PKP2, PPFIA4, PPIL1, PPP2R3A, PRKCA, PSMB7, PTK2, RBM20, REEP3, RFX4, RGS6, RNF207, RPS2, SCMH1, SENP2, SETBP1, SIRT1, SKI, SLC12A9, SLC4A4, SLC8A1, SLC9B1, SLIT3, SMAD7, SMARCAD1, SNRNP27, SOX5, SP3, SPATS2L, SSPN, SUN1, SYNE2, SYT10, TCEA3, TFPI, THRB, TMEM182, TUBA8, UBE4B, USP3, UST, VTI1A, WDR1, WNT11, XXYLT1, ZFHX3, ZFPM2, ZNF462, ZPBP2
